Paper: PMC12728006
Source: Rummagene, which extracts columns of genes from supplementary tables. Genes are given as human symbols even where the study used another organism, and not in the table's order.

Column: fimmu-16-1699203.nxml-Table_1-Gene_name
Genes (24): CLDN1 CLDN2 CLDN3 COL1A1 COL1A2 EGF IGF2 IL13 IL22 IL5 IL6 ITGA4 ITGB7 MICB MMP9 MSH2 NFKB2 OCLN PDGFB PPARG TGFBR2 TJP1 TLR4 WNT1

Column: fimmu-16-1699203.nxml-Table_2-Gene_name
Genes (10): CCR9 CDH1 FASLG IFNG MAPK1 MAPK3 MMP1 NFKB1 PLA2G1B TCF4

Column: fimmu-16-1699203.nxml-Table_3-Unnamed_1
Genes (22): CCR3 CHI3L1 CSF2RB CSF3 CSF3R CXCL13 CXCL2 CXCL3 CXCR1 CXCR2 CXCR5 FN1 IDO1 IL17A IL21R IL23A NCF1 NOD2 RAC2 SP1 TLR2 TLR6

Column: Table2.xlsx-S3_CD_characterisation-Unnamed_2
Genes (143): AHR AP1M2 ATG16L1 BAX BCL2 BCL2L1 CAMP CCL25 CCL5 CCN2 CCR9 CDH1 CHI3L1 CLDN1 CLDN2 CLDN3 CLDN4 CLDN5 CLDN8 COL1A1 COL1A2 COL3A1 CSF2 CTNNA1 CTNNB1 CTNND1 CX3CR1 CXCL8 DEFA5 DEFA6 DEFB1 DEFB103A DEFB4A EDN2 EDN3 EGF F11R FASLG FGF2 FN1 FUT2 FZD1 FZD8 HPSE ICAM1 IFNG IGF1 IGF2 IL10 IL10RA IL12A IL12B IL13 IL13RA1 IL17A IL17F IL18 IL1B IL21 IL22 IL23A IL23R IL27 IL33 IL34 IL4 IL5 IL6 IL7 IRGM ITGA4 ITGAL ITGAM ITGB1 ITGB2 ITGB7 KLRK1 LBP LRP6 MADCAM1 MAPK1 MAPK3 MCL1 MICA MICB MMP1 MMP13 MMP2 MMP3 MMP7 MMP9 MSH2 MTOR MUC1 MUC2 MUC3A MUC4 MYLK NFKB1 NFKB2 NOD2 OCLN OPTN PDGFA PDGFB PI3 PLA2G1B PLB1 PPARG PTGS2 RAET1E RAET1G RAET1L SELE SELL SELP SELPLG SERPINE1 SMAD7 TBX21 TCF4 TCF7 TFF3 TGFB1 TGFBR1 TGFBR2 TJP1 TLR2 TLR4 TNC TNF TNFRSF1B TNFSF10 TNFSF15 TREM1 TSLP ULBP1 ULBP2 WLS WNT1 WNT3 WNT3A XBP1

Column: Table2.xlsx-S4_Drug_targets-Unnamed_3
Genes (6): ITGA4 ITGB7 JAK1 JAK2 JAK3 TYK2

Column: Table2.xlsx-S5_Bioflags-Unnamed_2
Genes (96): ABCB1 ADCYAP1 ADGRL2 AQP8 CCL17 CCL3 CCL4 CCR3 CDHR1 CHI3L1 COL3A1 CSF2 CSF2RB CSF3 CSF3R CXCL1 CXCL10 CXCL11 CXCL13 CXCL2 CXCL3 CXCL9 CXCR1 CXCR2 CXCR5 DUOX2 EBI3 EMCN FABP6 FGF7 FN1 FPR1 GNG11 GZMH HDC ICAM1 IDO1 IFNB1 IFNG IL10 IL12A IL12B IL15 IL17A IL1B IL2 IL21 IL21R IL23A IL4 IL5 IL6 IL7 IL9 KLK6 LTA MADCAM1 MEFV MEP1B MMP1 MMP12 MMP2 MMP7 MMP9 MNDA MT1M NCF1 NOD2 OSM PCK1 PI3 PRKCA RAC2 REG3A S100A8 SAA2 SLAMF1 SLC3A1 SP1 STAT1 STAT2 STAT3 STAT5A STAT5B SYK TBX21 TGFB3 THY1 TLR2 TLR3 TLR4 TLR6 TLR9 TNF TREM1 VCAM1

Column: Table2.xlsx-S6_MoA_interactions-Unnamed_1; Table2.xlsx-S6_MoA_interactions-Unnamed_3
Genes (31): CCR9 DNMT1 EGFR EGR1 HDAC1 HIF1A IFNG IL10 IL12A IL12B IL17A IL27 IL6 JAK1 JAK2 JAK3 MMP1 MMP13 MMP3 MMP9 MYC NFKB1 RAC1 SALL4 STAT2 STAT3 STAT4 TBX21 TCF4 TNF TYK2
